Gene lists read by software from the paper's tables and supplementary files (Rummagene). Names were converted to human gene symbols, whatever the organism studied; row order is not kept.

Genes (5): TMPRSS11D TMPRSS11E TMPRSS11F TMPRSS13 TMPRSS2
Column: mmc3.xlsx-Sheet2-Supplementary_Table_2_Sequences_of_TMPRSS_family_proteins

Paper: PMC12696409
